Paper: PMC7809153
Gene lists read by software from the paper's tables and supplementary files (Rummagene). Names were converted to human gene symbols, whatever the organism studied; row order is not kept.

Column: 41598_2020_Article_77636.nxml--Symbol
Caption: be significantly associated with silicosis disease on the basis of the considered criteria. Table **1**  DEGs gene in SilicosisMYCEIF1CITED4C16orf72PMP22CDKN1AFOSL1TRIM8DDIT4AENMCL1SERPINE1SOD2C3orf52F2RL1NRG1FRMD6NOCTCLCF1BTG1IL1AERRFI1HIST2H2AA3PDK4TIPARPEFNA1HES1DUSP1BHLHE40TRIB3CSRNP1JUNDNFKBIZZFP36L1CXCL5HBEGFSMOXSOX9ETS1CEBPBARID5BRND3CSF2GADD45AMMP10TRIB1SOWAHCDDIT3CCL20NFKBIASERTAD1FSTIL11NR4A2PHLDA1TNFAIP3TMEM158STC1GEMKLF6IRAK2IER3DUSP5CXCL2BIRC3IL6GDF15JUNZFP36PPP1R15APTGS2FOSFOSBEGR1CXCL8MUM1AFAP1L2RSPRY1FAM120BIDH1STK36OIP5SUOXPHLDB1AP3M2CKAP2C17orf58LGR4RNFT2MCEEZNF30PHF21AFAM64ANREPOGTFANCLZBED8KLHL12GMCL1CCDC117ANKRA2CBX2CCDC25TIA1AGGF1NUPL2CCDC34THNSL1SNUPNMAGEE1ASB13PXYLP1AXIN2RNASE4CDK19ZNF17CDH1
Genes (117): ABL2 ABTB2 AGO2 ANG AURKA BAAT BRD2 CCNL1 CD274 CDCA8 CDCP1 CEMIP2 CENPF CITED2 CLK1 CPSF4 CREBRF CXXC5 DCBLD1 DDX10 EEA1 EHD1 ELF3 EPAS1 EPDR1 EREG FAM217B FBXO32 FOXD1 FOXQ1 FSAF1 FZD2 GEMIN6 GID8 GSPT2 H2AC20 H2BC12 H2BC5 H4C2 H4C8 HAS2 HES4 HNRNPA0 HOXC8 HSPA2 ID3 IL1B IMP3 ISG20 ITPRIP KCNF1 KIF20A KLF10 KLHL21 LACTB LTB MALSU1 MAT2A MED20 MNT MSRB1 MYEOV NAV3 NPC1 OARD1 ODC1 PDE7B PDXK PHLDA2 PIM1 PLAUR POC1A PPARG PPP3R1 PTHLH RAB40B RASD1 RBM4B RELB RYBP SACK1D SDC4 SEMA4B SERPINB8 SERTAD2 SH3KBP1 SKP2 SLC25A25 SLC25A37 SLC35E3 SNAI2 SPRY4 SRSF5 STC2 TEX10 TICAM1 TMEM156 TMEM203 TNFRSF10A TNS3 TOP2A TP53BP2 TSC22D1 TSC22D2 TSEN2 TUBB2B UBAP1 UNC50 VGF VPS37B ZBTB20 ZC3H12A ZNF143 ZNF296 ZNF34 ZNF512 ZNF787

Column: 41598_2020_Article_77636.nxml--Symbol_1
Genes (116): AEN AFAP1L2 AGGF1 ANKRA2 AP3M2 ARID5B ASB13 AXIN2 BHLHE40 BIRC3 BTG1 C17orf58 C3orf52 CBX2 CCDC117 CCDC25 CCDC34 CCL20 CDH1 CDK19 CDKN1A CEBPB CITED4 CKAP2 CLCF1 CSF2 CSRNP1 CXCL2 CXCL5 CXCL8 DDIT3 DDIT4 DUSP1 DUSP5 EFNA1 EGR1 EIF1 ERRFI1 ETS1 F2RL1 FAM120B FANCL FOS FOSB FOSL1 FRMD6 FST GADD45A GDF15 GEM GMCL1 H2AC18 HAPSTR1 HBEGF HES1 IDH1 IER3 IL11 IL1A IL6 IRAK2 JUN JUND KLF6 KLHL12 LGR4 MAGEE1 MCEE MCL1 MMP10 MYC NFKBIA NFKBIZ NOCT NR4A2 NREP NRG1 NUP42 OGT OIP5 PDK4 PHF21A PHLDA1 PHLDB1 PIMREG PMP22 PPP1R15A PTGS2 PXYLP1 RNASE4 RND3 RNFT2 RSPRY1 SERPINE1 SERTAD1 SMOX SNUPN SOD2 SOWAHC SOX9 STC1 STK36 SUOX THNSL1 TIA1 TIPARP TMEM158 TNFAIP3 TRIB1 TRIB3 TRIM8 ZBED8 ZFP36 ZFP36L1 ZNF17 ZNF30
